Paper: PMC4831889
Source: Rummagene, which extracts columns of genes from supplementary tables. Genes are given as human symbols even where the study used another organism, and not in the table's order.

Column: 1367.nxml--Gene
Caption: (ACTB; TaqMan) and hydroxymethylbilane synthase (HMBS) sample controls using the primer sequences shown in **Table 2**  Primer sequences used in this workALPRUNX2OSXRANKLPTH1RMEPEPHEXSNX27HMBSACTB
Genes (8): ACTB, HMBS, MEPE, PHEX, PTH1R, RUNX2, SNX27, TNFSF11
